Paper: PMC3858384
Source: Rummagene, which extracts columns of genes from supplementary tables. Genes are given as human symbols even where the study used another organism, and not in the table's order.

Column: onci-2-e26381.nxml--Dendritic_Cells
Caption: (BD Biosciences). The immunophenotype of iDCs, activated T cells and CTLs is summarized in **Table 5**  Table 5. Expression of surface markers on cell populations employed in treatmentMarkerCD11cCD14HLA-DRCD40CD80CD83CD86CD3
Genes (5): CD14, CD40, CD80, CD83, CD86
